Paper: PMC9699142
Gene lists read by software from the paper's tables and supplementary files (Rummagene). Names were converted to human gene symbols, whatever the organism studied; row order is not kept.

Column: pharmaceuticals-15-01433.nxml--Unnamed_0
Genes (6): ATP5PF F2 F3 F5 F7 F8
